Paper: PMC9951459 (part 1 of 3)
Gene lists read by software from the paper's tables and supplementary files (Rummagene). Names were converted to human gene symbols, whatever the organism studied; row order is not kept.

Column: 40104_2022_813_MOESM12_ESM.docx-0-Associated_genes3
Caption: also functionally overlapped with the candidate genes we detected in the present study. Table S**10**  Additional file 12: Table S10. Phenotypic traits linked to known QTLs and associated genes within selective sweep regions identified in the genomes of the four chicken breeds
Genes (45): ZFPM2 NPAS3 OTULINL ELOVL6 WNT9A TTC28 ACSBG2 DPP10 EIF2S3 NCAPG ADAMTS10 SNX4 SOX5 BMP3 CHST11 ADAM23 ZNF536 ARL8A GALNT1 GHRL CPSF2 ANGPT1 NUAK1 BMPR1B WNT11 SETD2 ITGAV CGRRF1 CCND1 LEF1 LDB2 WNT3A WNT9B PTPRG CEP170B ZMPSTE24 ACOT9 ASXL2 LRRC49 TET2 BANP POLA1 DDTL GALNT7 PLEKHM3

Column: 40104_2022_813_MOESM8_ESM.xlsx-Selective_sweeps_genes-Unnamed_12
Caption: in the genomes of the four studied chicken breeds by three different statistics (Table S**5**)  Additional file 8: Table S5. Selection sweeps identified in the genomes of the studied chicken breeds by three different statistics
Genes (312): PRMT3 ASTN1 LOXL3 HPCAL1 LSAMP MYO3B RAD18 TPGS1 KCNG1 TMEM132E WFDC1 VSIG1 WWP1 NAB1 CWH43 RYR3 TENM1 DIAPH3 FMR1 FOXN2 HELT MNAT1 LRP1B KLHL1 CRK DYNLRB2 CACNB2 TSGA10 CSMD3 SPG7 HNF4G ABCC4 FOXP1 PPM1L SNAP47 ZNF326 MEIS2 GRXCR1 HECW2 SLC25A15 SLC38A4 CCDC89 SAMTOR FBXO9 AFAP1L2 MGAT5 LRRFIP1 CARF CHORDC1 FNDC4 TRIO NKD1 SOCS4 DOCK4 EPB41L3 MICU2 PGS1 SNX29 SPON1 TMEM179 PITX2 MRPS22 ALK PCDH7 TSHZ1 EXOC2 PKIG RNASEH2B PTPRR MYO5A ARID5B SPECC1L STS SCN9A KCND2 NEUROD1 MTRR PTPRQ RIMS4 ZBTB49 WDR25 PLEKHB2 FDX1 RPAP2 OR6B1 MSI1 DAD1 RFC3 IL13RA2 TMEM185A GRM1 TTC7B RAB10 ACOT13 NUP35 GAD2 CLIC5 ADGRB3 DCUN1D2 ALCAM TENT5A CALN1 FBXL18 FAM135B MID1IP1 BORCS8 WNT3A PAPSS1 AKAP6 B3GALNT2 ABTB3 NOCT PARD3B IRF8 CRYBA4 HNRNPAB GPAT3 ETV1 CDX4 EXOG ARL6 CNTN4 FOXN3 FSD1 BBX BCL11A SRGAP3 RFC1 TSHZ3 BRPF3 SPACA1 SIPA1L1 MICAL3 TERB1 BICD2 LMCD1 RALA GALNT1 CPQ NECTIN3 FOXL2 TARBP1 RARRES2 ARHGEF3 DSG4 GRB10 MEIOC DYRK1A CELF5 COL9A3 XYLT1 SLC6A1 NBN TULP1 RPS12 KIF26A VWF SPIDR MVB12B NAALADL2 DYRK2 CCDC167 RERE SATB1 ESRRG YAP1 ZBTB20 DCBLD2 CACNA2D1 ARHGAP24 SRP14 PDE5A AMY2A LMLN OPA1 INSR RBMS3 TRAM1L1 BASP1 MAN1A1 NKX1-1 GABRA2 PRPF8 MYT1L TMEM53 ZNF302 RYBP WDR12 MATN2 BCR EPHA7 PPFIBP1 CEP162 COXFA4 SPOCK3 SLC36A4 RIMS2 NDST4 HDAC4 STAB1 SPATA7 SLCO1A2 SLC41A2 HECW1 DNAJC15 BDKRB2 CACNA2D3 NR4A3 ICA1 COBL ERC2 OTOL1 NEK10 BRINP2 NDUFA9 NCK1 XYLB FBXO25 GRB14 ADCY6 PLXNA4 CITED4 SCMH1 TDRD15 ST3GAL5 IL1RAPL1 TNFAIP2 SETD4 PTPRJ PDZRN3 SPIRE1 SLC8A3 UNC93A MAML2 ARHGAP31 MYBPHL CCND1 NUDT7 ERGIC1 HPGDS TC2N ANKRD26 VTI1A TMTC2 BMAL1 OPHN1 MDFIC2 PALS2 COL6A2 OSBP2 PEAK1 CCM2 IGSF11 SPNS3 ZNF644 KIAA0513 VGLL1 SSTR1 KLF13 EML4 FZD7 PCNX2 CSMD1 COL25A1 SULT4A1 SLC5A7 CACHD1 NR4A2 IFT140 SALL1 RSU1 SENP5 RAPH1 CDH9 DIAPH2 PDGFD CDKN1B VIM PIN4 SLC24A4 CCNL1 NIBAN1 PLA2G15 DAAM2 CYLD MAST3 FHIT CSMD2 LYN WDPCP NR2F2 BTN1A1 TBL1XR1 MICALL1 KCNAB1 SPTLC3 ARHGEF9 P2RX1 CCDC82 HNRNPH2 TNFRSF11A TAFA2 SOX17 CDPF1 PKIB KCTD16 RAB3B ZC3H18 SP3 DPP10 MITF LZTR1

Column: 40104_2022_813_MOESM8_ESM.xlsx-Selective_sweeps_genes-Unnamed_13
Genes (282): PDE10A IMMP2L RPS20 DGKB IL17C DRC10 ABI2 CEBPD SERINC3 CPPED1 ANKRD54 C1QL3 FBLN5 GABRG1 USP15 KCNH8 QRICH1 GIMD1 COL9A2 RUFY1 PAPPA2 YWHAE OCIAD1 MTNR1B LACTB2 RAB32 SHF NTNG1 OTC WDHD1 TTC21B RETREG1 ENPP4 NPAS3 CCDC66 CMSS1 DYNC2H1 THUMPD3 MRAP2 COPS4 EIF2AK4 RIN3 INO80C BCL11A PUDP CTPS1 GRXCR2 PTGR3 BCR MRPS31 TBC1D22B CD9 RAB17 MAEA FTCD CDC34 TDP2 FMN1 CARF TTLL2 TCFL5 CBR3 IAPP SLC6A15 MRPS35 RELCH SOCS3 RMDN1 CBLB COA6 MYO5C PTPN21 TMEM26 PLEKHM3 SOX21 YIPF6 ENOX1 KIF6 ZFHX4 RND3 SLC39A12 CILK1 PCNX1 STK17A VAT1L CD47 BDKRB1 SUMO1 SERINC1 ZDHHC20 ZNF507 NXPH1 NDUFA10 MDH1 FKBP5 YJU2 FOXF2 RPL30 ATP13A4 SMOC1 IFNG DRD3 FASTKD3 MYO3A CCDC43 CRYBB1 IDS GRTP1 HTRA2 HRH1 TMEM179 SNX20 TMEM163 ENO1 BRD7 ACTB LAPTM4B ASTN1 NEMP2 RDX ZC3HAV1 ARMH1 KYNU RASSF10 TSPAN8 BEGAIN RPL26L1 MPLKIP DHRS7C TXNDC12 ATP8A1 PAPOLG KCNA5 MDFIC2 OSBPL5 CHIC1 CMTR1 DAP MARCHF2 COBL HACD2 TRAPPC8 ARRDC2 HGF SEMA5A LRCH2 GGPS1 PHYKPL AKIRIN2 UBE2G1 RAB36 MRPS22 TSPAN3 LRTM1 IL17RD FIGN KLHL5 RPL13 SLITRK2 CAV3 ENPEP ITGA4 PRELID3A ZBTB14 ACSL1 RNF2 CD40LG SLC6A5 TMEM204 NTPCR VSTM2A LSAMP STARD13 LRRC61 LRRC8D PPP1R21 ANXA10 PTCD3 SULT1C3 ACVR2B DTX3L STX12 DYNC1LI2 TIPARP TCF7L2 B3GALNT1 GMPS ECRG4 CRY1 DSG2 TRPM1 NAALADL2 CDX4 EFCAB11 RPS6KA5 KCNJ6 HSD11B1L JMJD4 TLCD2 JAG1 ADSS1 COPB2 LIPT1 CDYL2 FBXO31 EIF4E3 DENND2D GAREM2 CNTN3 FAM124A SEC23A TGFBR2 MEAK7 CYB5R1 CLIP4 RAVER2 GSDME MAML2 COL22A1 PNPLA3 LSM8 CDH9 SPTSSB PHF14 NKX6-1 TKT SLC4A7 XKR4 ABLIM1 USE1 AHSG COX7A2L FAM184A MYF6 GPD2 NT5DC2 SRGAP3 DCSTAMP IL5RA FABP2 COX4I1 RAB39B BTBD3 MOCS3 DECR1 RAPGEF4 GALNT17 PCDH17 RIOX2 ACTR3 IFT172 PLA2G1B MYO1G IFT22 DNAH5 AMIGO2 SIX4 FOXP1 KLHL4 SEC61B GLMN TDRP METTL5 NSG1 RNPEP EIF5 DUSP19 FAM168B TDRD3 KCNK15 GTF3C3 ETNPPL CHST11 LTO1 NHSL2 SMPD3 TMEM168 ELF2 PICALM BARHL2 GAP43 NAALAD2

Column: 40104_2022_813_MOESM8_ESM.xlsx-Selective_sweeps_genes-Unnamed_14
Genes (253): GCH1 FOXO1 FAM110C RAB36 UQCC5 GPR180 SHISA3 ARHGAP15 NLGN1 PEX11G LSMEM1 SSR3 KL DIAPH3 CPNE3 KCNJ15 CYBA PPP1R8 TSPAN19 PTPRC PARP9 ADAM11 PSTPIP1 FOXP1 UBE2E3 ODC1 PYROXD1 EMC8 GPR176 ZNF622 DLK1 MID2 RPS15A PAPPA2 RETREG1 OSTC MICOS13 DACH2 A4GALT MAP10 ATG2B ANKFY1 LGMN TTPAL BSG GALNT3 CFAP90 GNPDA2 ADCY7 DCP1A AGMO NUB1 PRMT8 FGF19 BTF3L4 MYO1C CHL1 PRKDC DOP1B OXTR ARHGEF6 NTF3 UGP2 EED PODXL TTR CARS1 GREM1 AIMP1 KCNK16 PIM1 SIRT4 MAP3K9 MTMR2 IFT57 COXFA4 SH3RF2 UXS1 DDX60 ERMN TBC1D23 IMPDH2 ETV6 CHIC1 VBP1 THUMPD3 AFG3L2 ARID4B SLC35F3 ORC3 LRRC8C RAB5A RNF138 SHQ1 SLC35F5 RNF8 MITD1 AFMID SLX4IP CRHR2 SMAP2 MYF5 CENPU STXBP5 LRRN3 ELOVL6 ZC3H12C PPP1R9B KRTCAP3 LAMP1 NAV1 ADAMTS2 TASOR NKD1 SUGCT CCNYL1 PEX2 RBM43 TELO2 NELL1 CDS1 RAB11B PLEKHM3 SSB CYP20A1 CCL1 LGR5 GNB5 MN1 GEMIN2 NCKAP1 OSBPL3 EOMES GCC2 TMEM245 PCARE MFSD6 PRLH SAMM50 DGLUCY AUP1 FETUB CLPS TEAD1 MYLK FOLH1 RPAP3 CCR6 RSPH14 CMTM4 ARL14 CYB5R4 MGARP SRSF5 CEP126 FHIP2A MTERF2 NMD3 ZNF467 RPGR YBEY PIGN MRPL57 ACMSD ALG2 NME5 SHISA9 EIF3L ATG7 GALR1 CPNE7 ALS2CL BLVRA PLAAT1 STX18 WNT9A HADHA CCN5 CITED4 PAPOLG DUSP21 COPB2 RBP2 FAT3 HSF2 ALLC CAMKK1 ANKRD33B STARD8 NOP58 ZNF326 TDP1 FAM114A1 GLP2R PLS3 CDH10 IRAK2 CTBP1 AKAIN1 PRMT7 RHOBTB1 ZC3H14 TRIP11 TRDMT1 TRIM2 HESX1 REL ATP6V0E1 TRNT1 KCNG3 FOXC1 NLGN4Y MATN2 MPC2 TMEM106B SIVA1 BRINP3 PGAP1 COP1 CA6 QTRT2 DPM1 GPR27 COMMD1 TXNRD1 DPYS CLEC3A VSTM2A MYO9B XKR9 ZNF407 LIN54 RCAN2 FRYL GPR158 MAP1LC3B COTL1 SIX1 CEPT1 OLFM4 UPK1B CTTNBP2 SEC24B PTER GSTA4 BBX DIDO1 MANSC4 CALB1 JAK1 ADSS1 CMC2 AKR1B1

Column: 40104_2022_813_MOESM8_ESM.xlsx-Selective_sweeps_genes-Unnamed_15
Genes (233): DQX1 MARK3 CEP57 AFF2 NRBP1 FHOD3 MB21D2 KNG1 CACNA1S WWOX IGSF11 GAB3 EYA1 TGFB1I1 TMEM64 ZAR1 AZI2 GPR39 GXYLT2 RAD18 TUBB6 NFYB USP53 GINS2 WNT8A PCDH8 ZCCHC14 ADNP B4GALT6 NAP1L4 IFI6 CNOT6 SPATA16 QTMAN CCNYL1 KLHL42 WDR86 CACNA1D MSX1 MINDY3 ADA FAIM PLA2G4A HNF4A DLGAP1 KLHL23 STX12 RBP2 ERCC4 ZNF622 AGTR2 RIDA ZFYVE9 MKKS ARHGEF18 PRIMPOL ZBTB7A CDK1 GUF1 MRPS17 KCNK1 NOL10 LRRC8D SNRNP48 WDFY3 DPH6 XYLB CRBN SCIN CEP43 SYT2 ZFC3H1 LIMS1 LHFPL5 KIF2C DERL2 RBP1 CFTR ADCY2 RBMXL1 DCUN1D5 TSC22D4 TRUB1 SIVA1 BTBD8 CYTIP APPL1 RCN2 PROK2 SAMD5 GSTA3 CCDC122 KCNK13 GOLGA5 MBP THAP9 SH3YL1 GAS7 ATP23 ARFGAP3 LRRC8B IFRD1 NMI CYCS ANGPTL4 POFUT2 CCDC191 SRPX GPR68 RPL34 NOX4 SCG5 FSCN1 PDS5B CDH10 TTC9 BRD7 PITPNB SLC7A6OS RARS2 PARVA SPON2 C11orf87 SNAP47 DRAM2 CD47 HAUS8 PDK1 MCM4 TBCK TMEM263 HHLA2 MVD MPZL1 CSRNP3 BEND4 TMEM161A COL25A1 CREBRF ERG LRP12 HIKESHI MOS CENPN DALRD3 HIBCH RAB3GAP1 AKR1E2 CYB5D2 SIX6 RECQL TGDS EML5 CWC22 WDR81 LMX1B KCNAB1 ANGPTL5 MARCHF11 RSPH14 GJA1 NIT2 VOPP1 KPNA4 GHRL BCL2L10 COP1 ALX1 PPM1L PP2D1 INPP5K MEP1B ANO2 FRZB GNAZ SLC2A5 TSPAN9 CUBN NAA15 HCN2 MTA3 ARHGEF3 METTL21A IMMT ALPK3 SKA3 EGF LARS1 AARS2 CMTM3 HADHB SLC35E4 PARVB MLPH RBM34 GMDS REL KLHL36 ATXN3L VPS54 FSIP1 ANKRD44 TENT4B SAMD4A SIPA1L2 VGLL4 RIPPLY2 MND1 PUS10 TK1 ATP6V1G3 IRAK2 AKT1 RNPS1 LIN7A RIMS3 CYP39A1 PBRM1 KCNK17 TRAPPC6A FGF4 MISO1 CCDC14 CNGB3 ARL6IP1 B3GNT2 CUL4A GALR3 MKLN1 TOGARAM2 MEOX2 LYG2 DPEP1

Column: 40104_2022_813_MOESM8_ESM.xlsx-Selective_sweeps_genes-Unnamed_16
Genes (228): CHDH TCN2 THEMIS2 GID8 ARHGAP11B TXNDC9 BPGM FAABTP RBP1 CRPPA CC2D1B SYTL5 TAMM41 CCDC88C ZNF385B IL17RD RAB33B PPM1K PELI3 LSAMP MYH15 RSU1 TTC8 KAT2B RNASET2 ZRANB3 TOMM20 PLA2G7 TOMM70 NFYC ZDHHC23 CKLF FSD1 PEX13 ZNF236 USP10 MARCHF11 PARVG COL18A1 SLC10A4 NMNAT3 TEAD4 RCSD1 CASP3 TNFAIP6 NDUFB1 POU4F3 UBE2V2 FMR1 C1QBP NBEAL1 MYOZ2 ZBTB43 PKIG GAREM1 NECAB1 ASZ1 VWF ANK3 GNAZ POLRMT ASB14 ARL4A ITGA6 PNN GSE1 ATP6V1C2 LANCL2 CHMP1A CHGA MYL3 RYBP PCID2 AMDHD2 YIPF7 GCAT GLIPR2 GFPT2 SCAPER ATMIN MTMR10 DRC5 MMP13 MAP2 CNMD MRC1 KCNK5 RNF166 PARD6B SUSD6 MAPK4 THBS1 FAM76B CKB ZEB2 AKT1 NIPAL2 GNL3 TNR TGIF1 C14orf39 MMP16 DISC1 ACSS3 MSC RPLP0 RPRD1A ACP1 KYAT3 JPH3 PTHLH FGF12 GMPS LRIF1 SLC30A9 ITGA8 CREB1 LSS GOLT1B ZNF592 PHLDA2 PTGS2 RIC8B SMG1 PITPNA TMEM131L JMJD4 PHOSPHO2 ZZEF1 ZNF277 SF3B1 INSR TMEM17 GHRL SMARCA1 ACVR1C SNAP91 RBMS3 SERPINF2 DDX10 CRYGN WDR43 FAAH2 PCGF1 GSTA2 PIAS4 MRPL35 KLHL9 RNF216 HCFC2 GSKIP SNAP25 TBC1D32 CPAMD8 ZFPM2 LRIT3 BMPR2 AKAP19 RNF152 BNIP1 SLC5A1 GPR157 TYR ETS2 SLC18B1 IFT57 LEF1 CNDP1 SASH1 COL6A3 B3GALNT1 HAAO N4BP2L2 CYTL1 MAP3K21 SYNGR2 MAF MYLK4 FGF3 PACSIN2 PLCH1 CHM SLC25A42 MICAL2 SRGAP3 PUS10 EFNB1 ZNF770 MED6 RASSF9 METTL21A PLAG1 CEP70 ANO5 LRRC8C SEC13 SLC35A1 TRPC6 CTDSPL HEATR3 PPP1R12B ATRNL1 TSC22D1 SLC16A2 NPVF PPP4R2 ROPN1L NIPSNAP2 SAP18 FBXL7 GJC3 NPNT KANK3 ADCY7 R3HDML PPP1R8 DCT SRPK1 EDAR BCL2L14 KALRN FAM13B KIF21B SEC31A CIDEA EPHX4 PPM1G TTC28

Column: 40104_2022_813_MOESM8_ESM.xlsx-Selective_sweeps_genes-Unnamed_17
Genes (203): F2RL3 SMURF1 CDK10 MSTN FBXO33 ADAM20 SDR16C5 KIAA0513 RIPK2 RPL32 SLC5A1 MYL12B SETD7 TCERG1 RPS8 RPA2 PPIG VNN1 SYNPO2 SLC26A8 LGALSL MARCHF6 CNDP2 CREG1 AK7 SEC11A MME PDZRN3 EGFR SGO1 SLITRK2 IMP3 SEC13 SLC17A6 RHEB YJU2 ESYT3 ARMC6 MAF1 LATS2 ELF3 TENT4A KLF7 CCDC6 CDH20 PES1 PSPH TRMT61B CPSF2 ANO1 DYNLT3 NDRG4 SHISAL1 CLIC2 RPAIN WNT2 IDH1 MAPK9 ATP6V0C DNAH12 SERINC3 FGF22 GLT8D2 BCAT1 COPS8 WDR12 ARL14 CNEP1R1 TTLL1 TK2 PPM1A PRSS35 KLHDC4 CGRRF1 RAB21 STAM EHBP1 SESTD1 RFX4 BRCA2 LBX2 KLHL14 TRMT61A SLC16A2 LRRC8B PPFIA2 AQR KLF3 CIP2A PTH2R C18orf21 TMEM33 SELENOI COQ10B SANBR SLC43A2 FOXN3 ISL2 NUFIP1 ANKH TMC6 SLAIN2 ORC1 PCNX2 S100B PSMG1 HADH GTF2B GCN1 TNR GTSF1 GRM5 FAM171A1 SUGT1 RPS28 LEO1 EEF2 GLP1R HHLA2 DNAJC6 ITPK1 CTU2 USE1 UBE2T PGR PROZ TGFBR2 ALS2CL EIF5B NMNAT3 SLC67A1 GFRA1 SOSTDC1 CCDC91 RRH KATNBL1 HESX1 NKX2-5 SESN3 MMP10 NALF2 RIF1 C1QL3 SLC19A1 UST GCSH SMIM8 FITM2 PPP4R3A YWHAH CALD1 NTS TIMP4 RIPOR3 POGLUT3 LRP6 REEP1 ALKAL2 TNN ZNF513 PLEKHD1 EIF4A2 UNC80 FAN1 C8orf88 CRISPLD2 RNF212 DOCK4 IRF2BP2 SERPINF1 GPC6 GIMAP1-GIMAP5 PDC ACTR8 RLIM TMEM14A GRAMD1C R3HDM1 KCNS2 CLEC19A PKD2L2 BRDT TSNAX ANKEF1 ZBTB34 SH3RF3 WRNIP1 LNP1 CREB1 RPS6KA2 TRPA1 PEX13 UMPS ACVR1 EFTUD2 TULP3 SLC17A9 THUMPD3 STK32B NFKBIE DLX2 FBXL7 CD9

Column: 40104_2022_813_MOESM8_ESM.xlsx-Selective_sweeps_genes-Unnamed_18
Genes (184): POF1B FAR2 EFCAB11 TAAR2 ZNF410 SERPINB1 GPR149 SH2D1B CLDND1 WDR6 GAL3ST1 TARBP1 ARL16 SOX5 VILL PPP2R2B KLF7 DHRS7 MYL12A STC2 PMS1 SBK2 SHARPIN PDXP SMPDL3B SNX17 SELENOK MAPK14 NTPCR ADIPOR1 TEC ATM BRWD1 DLX1 LYSET NMT2 CD320 TRIM2 SUGP2 CCDC141 RALGPS1 TMEM18 SYNJ2BP GMFB CSRP1 SLC7A5 ARHGAP42 SEC61G RILP EVC2 CNTN3 SRD5A1 TMEM45A DNAH8 RHNO1 SLC39A9 COL6A1 OSGIN2 FBXO31 CCDC59 PIKFYVE APPL1 IMPA2 STK3 ELF1 GINS3 MYH15 PKN2 TC2N UBE2E2 ZIC3 TTPAL ST7 NUP88 MBD4 PTK2B RNF126 ZNF292 REV1 SEC24D NEXMIF ENDOD1 NMB CCT6A MYO9B AFTPH GOSR2 POLR3B XPO4 HACD1 BCO1 MPC1L PRPF38A F10 PTPN1 KYAT3 TNN ACKR3 ANKRD66 BIK PAPOLB PRKAG2 PENK CCNB3 ACTC1 ZNF423 ZAR1L SLC35B2 GPR37L1 KCNB2 KCNQ1 TBC1D1 BAG5 H6PD PDE12 IRAK2 PRMT8 CYP2U1 MISO1 GPALPP1 GAR1 EMC7 ITGB5 ETFA DIPK1C PLD4 TBC1D24 MRPS14 MMP1 TDG ANKH DNAAF19 SLC24A4 EDA CD247 CPO AKR1B10 AGPAT5 RAB35 TGFBR3 FGFRL1 SLC16A9 RPL32 SPDYA ATP2A3 CARF CCDC172 MPHOSPH10 TRIM59 THEMIS2 SPRTN GADL1 SYT17 IRF2 MYOT BEAN1 SANBR CHEK2 CFAP221 SIN3B DKK3 LEPROT TMOD3 SMYD4 PTER FANCF YWHAH SHQ1 CTSC PIP4P2 MOGS KPNA4 DIP2A MGAT4C FASTKD1 FADD PHOX2B CDT1 ARL5A CYBB GDAP1L1 TBC1D15 KPNA7 PDIA6

Column: 40104_2022_813_MOESM8_ESM.xlsx-Selective_sweeps_genes-Unnamed_19
Genes (181): CACNA2D3 TRAT1 SNTG1 TIMM17B CBLN1 XKR8 COL6A2 DNAJC10 BEST4 CDH5 SERTAD2 ERH RFC4 TPK1 FAM187A CLBA1 GALNT1 FSTL3 TMEM266 CFI PCNX4 PGM2 CACYBP KCNQ4 NIPAL1 ARL8A COA6 TDP1 DUOX2 RERG ZNF711 FERRY3 AFF3 GPR15 ADGRG7 FASTKD2 DDX49 SPSB1 ASXL3 EIF2B4 RPA2 METTL25 WBP4 TPH2 CPO CACNB4 F7 FRY MCEE FOXM1 PRR14L GPC5 KCNF1 VPS9D1 P4HTM CIP2A RIN3 CWC15 CHRNA2 LCT IFT122 RPA1 SHROOM4 DRC11 VIM NMRK2 CCDC12 TCP11X2 SMC4 OSER1 CNTN5 ORMDL1 PLCH1 CNIH1 RLIG1 CFAP263 GLO1 WBP1 RPP38 PARN C18orf63 MMP27 HGS PHLDA3 GAS2 NSUN2 GTF2B RABEP1 EPCAM KLHL41 CHRM5 GHRL WNT9B TMEM38A PPFIA1 GGA1 CEBPB SCTR ARPC1A SFRP2 PRPF8 PLEKHM3 TSPAN9 TAS2R7 MAP1LC3B CA5B UBR7 MTFP1 GJD2 CAPZA2 SEPTIN10 RAB38 EEF1AKMT1 USP34 HAUS8 CGA SFT2D1 PCNT OTULIN METTL14 PNLIPRP1 ASB14 HNF4A GAN FAM161B TMOD2 POU2F1 TUT4 USP47 CHL1 MAP10 ANGPTL2 METAP1D SUMF2 ZDHHC7 NTN3 UPP2 MROH1 MND1 CDC7 MYOM1 MRPS14 NBN STT3B ITPRIPL2 EXOC8 BHLHE23 LEPR ENPP6 DHX36 ARF4 KDM3A MPPE1 SERPINB6 GXYLT2 P2RX1 VRK1 COX16 HEG1 OSR2 HMGN1 ZBTB7A OTUD6A PLCD1 CPEB4 SGMS2 APRT MCPH1 FBLN5 HSPD1 TPR MAPK13 COA8 XK TAAR5 MBD4 SNTG2 BICDL1 MCAT CCT5 SPTSSB

Column: 40104_2022_813_MOESM8_ESM.xlsx-Selective_sweeps_genes-Unnamed_20
Genes (166): PPP4R2 MME RABGAP1L LGALS2 MET GALNT11 N4BP1 IFT22 STAM2 UBE2QL1 COL26A1 NRG4 GALNT16 COPE LMOD1 BRPF3 BBS5 TMEM37 GTF2F2 DLEC1 BMP15 SVIP CYB5A CDCA4 LRTM1 OTULINL CDKN3 SLC1A4 PRR14L GALNS LYSMD2 PTPRO LANCL3 TMEM131L IFT122 INO80C TSPO ITFG2 HTR1E ZNF276 TMTC2 ZNF148 GET1 PISD PAPSS1 TNNI1 PLEKHA3 HMCN1 CCNYL1 R3HDML SH2D1B TFG CMIP PALM HSPA12A CACYBP COQ6 PDE1A RHO MCF2L2 RNF103 XPO1 RHOU OSBPL10 TEAD4 MEP1A XRCC3 SLC8A3 DECR1 GNAL SLC25A12 SLC25A33 HSCB PIAS4 MSH2 ANGPT2 SLC66A3 DNAH12 CKAP4 STK32A KCNK13 SEC13 SOWAHC APOOL ARPC1B ZNF282 APBA2 ATCAY CCDC148 TRHDE ZCCHC14 NOL4 HNRNPA0 TMTC3 HSPE1 SORD PRSS12 RELL1 ACBD7 COQ7 CDH11 PTPN7 BTBD9 PLA2G12A ST8SIA6 STX7 NSG2 B3GLCT TINAGL1 BANP STOX2 ARHGEF26 PEDS1 EPHX2 SLC35F3 AVEN MTRF1 AMOTL1 LPIN2 USP34 FGF6 DENND6A MCM6 BOP1 WNT3 GALNT18 MCF2L TPO RNASE6 GFAP BFAR SLC26A7 CPAMD8 DPH1 HJURP RTN1 GPX7 C21orf58 CIT ASB18 ATPSCKMT FTCD PHKG1 SMPDL3B CSNK2A2 RTKN CNTN6 CTTN EYA3 RNF215 MRPL12 SLC13A3 PLK3 POLE4 TMEM214 BTBD7 PKN2 OSGEPL1 LGMN MDH1B HSP90B1 LONRF2 HSP90AB1 IL17D ARIH2 STYXL2

Column: 40104_2022_813_MOESM8_ESM.xlsx-Selective_sweeps_genes-Unnamed_21
Genes (146): RBPMS2 TRAPPC2L MOXD1 SMOC1 SNX4 CHAMP1 DARS1 GLT8D1 RUNX1T1 UBE2V1 PRRG1 PIK3CD KIF18B KCNK12 JAG2 NRTN ELAVL1 ENTPD5 FGF23 PKP4 CNTNAP2 LCA5L FUT4 TRAT1 MSX2 SFI1 OLAH PLCG2 PHKA1 CAMKK1 IVNS1ABP RAP2B KITLG SLMAP LMO4 NUAK1 FITM2 RHO PLA2G10 RTN4 NBEAL2 ASNSD1 CAV1 ZFAND3 KCNK1 YBEY TRAPPC11 ENO4 XKR8 GIMD1 PGCKA1 TP53RK TMEM135 SCG3 TIMM21 ENTREP2 EMILIN2 UNC79 TRIO PEF1 TMC7 MED10 HSPH1 PJVK FKBP4 PSMC1 ZFYVE21 CDC42EP1 KMT2C SYNCRIP PDZRN3 CCDC157 SCX PLXND1 EPS8 DBI ANO3 TRIM59 CEP68 TNNT2 FANCA GCGR LGR6 RGCC SHISAL2A RPL32 IFT88 HAT1 F2RL3 DYTN CFAP20 MOB4 PXDN SERPINB10 PRKAB1 PIEZO2 JKAMP PDE12 WDR54 AGBL5 ATP11A CALB1 TLCD2 SIAH1 SMIM7 KCTD4 CCDC117 DPYSL3 ROCK2 HDX GUCA1C XPO1 RABGAP1L METTL21A ZNF777 PTBP1 SCARA5 GOLGA5 SHANK2 B3GNT5 RMND5A SHISA4 ADGRF5 SLC29A1 PTAFR CERS1 BTBD19 EXD2 TULP3 FBXO22 TBC1D22B GPA33 PDAP1 FMNL2 MDGA2 ILDR1 KLHL3 SLC25A20 GBX2 PISD KMO JPH3 DTNA TTLL12 AWAT1 EEF2

Column: 40104_2022_813_MOESM8_ESM.xlsx-Selective_sweeps_genes-Unnamed_22
Genes (138): RTN4 SLC40A1 L3HYPDH NRDE2 SPCS1 AP4E1 CROT STRAP NUDT14 C1QL1 EML6 CD8A RHNO1 IFT80 TNFRSF21 LAMP3 DCTN1 P2RY1 RFTN2 MATK P2RY4 SCUBE1 C7orf57 SLC5A12 OSBPL6 CNTN3 ALOX5AP RYR3 CLSTN1 MYT1L NAPG MSH6 XBP1 NDST3 ANKRD49 CHGA PLXND1 EIF4ENIF1 CHUK CASP6 CREB1 TMCC1 CCND2 HSF1 CRYL1 POFUT2 SF3A1 CCNF SLC35E1 PRPF40A SFXN1 GDAP1L1 PPP1R1C MAEL PRKAR2A DAPL1 C12orf75 MMP15 SIN3B GDF3 DCAF5 CARD10 B3GALT5 SWT1 SMCHD1 DNAJC8 UBE2Q2 CDC25A CHST10 YTHDF1 TRDMT1 TJP1 CXCR4 BBOF1 SPIRE2 SHTN1 RAB1B OAZ2 OST4 SDR42E1 MBD4 ARF4 EYA3 CAV2 TPT1 SLC2A10 RPS4Y1 SETD2 BUD31 SMC4 FBXO3 GPD1L SPOCK1 ADGRB2 SNAI1 TMC5 RPS6KA6 AIMP1 INAVA LONP2 DERL2 HS2ST1 DUS3L PABPN1L PKP1 DUSP6 FAM237A PLPPR3 TUBGCP3 PPP1R13B PBK TMEM47 RPS29 NSF NECAP1 NT5DC3 CFAP44 JAKMIP2 ZC3H11B ITGB2 FZD4 PTCH2 NWD2 MCRIP1 CDC16 ZC3H7A FBXO15 HJURP E2F6 AGAP1 MAPRE2 SCO1 DYNC1I2 PIM1 OSBPL11 KLHDC4 VKORC1L1 CAPN11

Column: 40104_2022_813_MOESM8_ESM.xlsx-Selective_sweeps_genes-Unnamed_23
Genes (131): ERLIN1 RPRM EYA2 C1QBP GPR135 FMN1 STEAP3 POU3F4 SLC25A30 POC1B PTAFR SPTBN1 ACTN1 SFRP2 FBXO11 CD2AP APCDD1 CALM1 LMLN MBNL1 CHRNB4 TIPE3 ILDR2 FLNB PTP4A2 UPP1 DENND6A PRSS23 NR0B1 ITPK1 NDUFA9 CFD CUBN MRE11 MEIOC OXR1 CYBRD1 RNF114 MCCC1 TMEM9 DNAH5 CBFA2T3 IFT122 DRG1 ZNF609 KLF7 DTHD1 TCF25 CASTOR1 TRPC7 RAX2 NELFE MCUB IL12A ADAM23 OSER1 CMTM8 STAB2 GUCA1C PHKB WDR75 TMEM63B NOP56 RASA3 ACTR2 TXNDC11 KIF9 UPF1 NDC80 COA7 BIRC7 FIBIN PTCD1 ITPRID2 ELAPOR1 ENPP3 HNRNPR RPP14 EML6 ABCB1 CDC23 LSS DRD1 SELENOF APPL2 TANC1 MFNG NMS RBM45 COL4A1 SPIDR TBCK USB1 CTNNBIP1 NEK4 NMRK2 XRCC2 TMCC1 DERA EIPR1 ADPRM GDE1 TMEM38A IGSF5 ZNRF3 HSD17B2 ESCO2 BOC FOXM1 INPPL1 FOXJ2 CACNA1S DCAKD PPP1R27 ADARB1 KHK ALDH6A1 NETO1 SLC7A5 LMO2 GUSB USPL1 RBM41 WDR81 TRMT1L VAX1 GJB6 CHL1 EIF2B3 TRH CHERP

Column: 40104_2022_813_MOESM8_ESM.xlsx-Selective_sweeps_genes-Unnamed_24
Genes (112): ME3 DCUN1D1 S100B C1QL2 SPTBN1 GFRA3 PDCL3 RFX2 MED16 ITFG2 RUNDC3B ADAM8 IQCJ ELFN2 LYSET CAPRIN1 SH3GLB1 CMTM7 DAAM1 MUSTN1 PDLIM5 SKIC2 KCNA5 DNAJC8 CPSF4 SLC2A14 DPP6 SERPINF2 CRTC1 TRIP4 SPATA2 CYP19A1 CPO ZYG11A NKAIN4 PRIMA1 CHRNA3 CMKLR2 CCDC43 KREMEN1 SMAD5 UROD RPAIN RBSN PLRG1 GALNT13 BBOX1 LIN52 PREB TMEM220 NPNT MC1R CCDC25 SPRED2 RMP64 C19orf44 KIF21B ZFP92 PDE11A CCP110 FOXN2 NUP62 SLC15A5 PCP4 GREM1 PATZ1 GLS2 KIF20A DTX3L CEBPD HMGB1 SUCNR1 ZNF319 MED23 TMEM183A WDSUB1 GPR83 ATP2B1 HORMAD2 COL4A2 HTD2 METTL4 RSU1 CNTN6 GJB2 LUZP1 ZMYND8 COG3 ARAP2 SLC13A3 ITFG1 RHO TAB3 COL5A2 ARR3 OPN5 TRH NMT1 AMY1A P4HB ATCAY TRAPPC12 LRR1 HIC1 CDH15 DCAF17 SLMAP LZIC SNN CA5B DNASE1L3 DHX30

Column: 40104_2022_813_MOESM8_ESM.xlsx-Selective_sweeps_genes-Unnamed_25
Genes (104): TP53RK BRD8 CALR3 NTF3 MTMR3 KLHL12 KDM1A PAXIP1 ATP11B NAT10 MGST1 MGAT2 CLCA1 SERPINB11 PTCHD4 FGB KCNK3 PPFIA4 ATP5MF CELSR2 EEF1B2 METTL8 VSX2 TUBB3 ABHD6 SMIM7 MRPS25 DAP R3HDM4 ADAM11 ACSBG2 NMNAT1 IDH3B PARP9 DSCAM SERPINF1 NETO2 ECHDC2 GLDN COL3A1 IFT80 PCDH7 CMTM6 BANP MRPL14 NPAS2 ADI1 PXK FKBP4 NUP88 FAM181B TAF13 ELF3 PANX1 NANOG KHDRBS1 PPP1R21 TMEM59L KIFC3 MOSMO MAPK8IP3 CBLN2 HNRNPR MRPL54 SMG6 MARCO PTGFRN MFSD1 MAP2K4 PLXND1 CHRNA5 TASL SUSD2 ACYP2 SLC22A31 ZSWIM5 SCG5 TUBGCP2 ARHGDIA RNPC3 ADCYAP1 DNAAF6 PLCD3 PRKDC CNTN4 RBSN CBY2 SLC5A6 WASHC4 NCOA3 ARFGAP1 CYTH4 STAT1 GJA3 NRTN GSTCD RAB20 UBR7 FASTKD2 DIP2A LGR4 ABRA BAZ2B BMPR1B

Column: 40104_2022_813_MOESM8_ESM.xlsx-Selective_sweeps_genes-Unnamed_26
Genes (105): CSNK1G1 VWA3A LIN7C AADAC PDZD11 DACT1 ASCC2 PRCP STIM2 FGA SLITRK6 SLC35E1 DMD ANGPT1 SEMA6D RAC2 RABIF IP6K2 CAT AKAP7 MRPL19 CRLF1 SMARCC1 SMYD4 SLC2A10 BACE2 IL5RA DYNC1LI1 EPS15L1 FAIM PDHB STAT4 SOCS6 KATNAL1 ZNF469 PSME4 NR2C2 ZFP36L1 DNAAF2 HEXIM1 MDH1B VEGFA RNASEH1 APBA3 RABEP1 MPV17 YES1 DUS3L NAXD IGSF3 ALYREF LMO3 ALDH1L2 PPIL1 TBC1D8 SIAH3 ZNF511 SCP2 MRPS34 IL12A GULP1 PCNT SULF2 ANO2 RBP7 GTPBP8 GPR37L1 FLNB MEIS1 SLC9A8 ARHGAP11B TMEM39B NECAP1 MCM4 NHP2 DNAJA2 KATNB1 TLK1 ABCD4 EN1 MRPS25 MLLT1 ARID3A ZMPSTE24 RARRES1 PSMA4 MAP2K3 KDM3B TMCC1 OTOF DEF8 COMMD1 ANKRD33B COL20A1 UNC5C HEPHL1 SFMBT1 ANKRD11 HTR5A INTS12 AGPS SERPINB5 BTBD7 AICDA VPS16

Column: 40104_2022_813_MOESM8_ESM.xlsx-Selective_sweeps_genes-Unnamed_27
Genes (88): DRC1 CHRNA4 GFM1 FMNL1 SLITRK1 TMEM200A SNRNP48 UBA52 TBC1D19 ARHGEF38 IL1RAPL1 RASGRP1 CARS2 SLC41A2 CHERP MFAP5 CSPG5 REEP2 GJC3 GORASP2 ELF5 NR2C2 RPS7 MYOCD UBL3 FOXJ2 CEP70 FAM3B MED12L HYKK UCN IQCJ RPA1 HPDL SSTR3 UBE2V2 TRNT1 RPL31 RSPO2 DBNDD1 TRH RLF VPS4B FGG PREX1 PODN KLF2 MRPS18A GLYR1 POLE2 VWF NFE2L2 ARL8A DNASE1L3 ADPRH MYO1B B3GNT2 CNOT10 KCTD6 CLUL1 ACER1 ECHS1 N4BP3 WDR18 TJP3 TMSB15B SDR42E2 TUBA3E RTTN BDNF TFPI DRC7 B4GALT5 RAD51B DYTN CD200R1L OLFM3 PPIB RAB30 TAAR9 NPB ZFPM1 ZC3H13 KIF4B NATD1 COL26A1 UBE4B C21orf58

Column: 40104_2022_813_MOESM8_ESM.xlsx-Selective_sweeps_genes-Unnamed_28
Genes (91): CD80 CPB2 ANP32B MYL10 TAF9 KIF1B PIP5K1C SORT1 PCYT2 CNOT11 ABHD6 COLEC12 CIDEC RAP1GDS1 RIMKLB CD200R1 TMEM229B VSTM5 KDM5B KMO GRIN3B NABP1 EFTUD2 MTG1 DPH1 MAP3K14 TMEM11 GAD1 EIF3E P2RY13 ESYT3 RBSN PTPN7 LXN EEF2K ARX MX1 CD9 TOE1 EGR1 HNRNPA3 VRTN KLHDC1 SLC24A5 UMOD S1PR1 PPA2 COLEC11 PCF11 SLC2A14 AP1M1 RFX2 KXD1 MFSD1 L3MBTL3 TRIM71 SPRY2 FGD5 SLC1A7 ZDHHC18 TSLIG3B FAM237A ROPN1L SRR ELP6 CD226 SLC7A1 GSC2 IREB2 TRIM35 KCNQ2 CPXM1 RERGL C1QTNF6 CRBN ACOX2 TMEM17 DRC4 EHF C19orf44 RAB9B CCKAR ROGDI MARCKSL1 B4GALT7 SNX22 TRIM54 CALCRL CHST11 RSPH9 NDUFS1

Column: 40104_2022_813_MOESM8_ESM.xlsx-Selective_sweeps_genes-Unnamed_29
Genes (86): GPT2 CYSLTR1 KDSR TMEM259 ARHGAP18 TET2 MCHR2 EBF4 SIRT7 TXNRD1 PLEKHH1 NDFIP2 DNAAF19 CAVIN2 EMC2 ITGB2 HDAC1 MED17 EHBP1 PLP1 MAD2L1BP PHC1 KCTD17 MYEF2 MRPS25 MARCHF6 ING1 SFN TSPAN5 SNTG1 SNX1 LCP1 FAM32A SPG7 SCAP CFAP221 APIP POLA1 SP5 ZNF414 CCDC80 THOC1 PIK3C2G RSRC1 FAM107A ADGRG1 NANOG MYO1D PRMT8 POLDIP2 STMN4 RBPJ ADAM23 MTX2 DOK6 LMAN2 SLC46A3 TMPRSS2 PSMA5 DHRS7B POLR3E TESK2 ANKRD42 TIMMDC1 ACSBG2 IPO9 SLC30A3 SYNDIG1L FKBP8 ZC3H18 SPRED1 IP6K2 TCAIM PGD CUX1 DPH5 EEF1A2 INO80D LGR6 KLHDC2 ESS2 CALR3 CACTIN KIF18A RNLS RARRES1

Column: 40104_2022_813_MOESM8_ESM.xlsx-Selective_sweeps_genes-Unnamed_30
Genes (80): CCDC90B CMKLR2 MYO1F USP14 VMA12 ANKRD10 CDR2 CDH1 NCKIPSD SBK2 ADGRG5 RGS14 NFYB CPT2 GFM1 M6PR PATL2 FAM171B MAPRE3 TBXA2R RNF149 AICDA SYPL2 RPL13 GPN2 PTEN POMP ISCA2 LPAR4 POMC FAM3D PDHX ELL CDK5R1 CTXN2 NRP2 ZC3H11B MEIS2 NR2C2 MLLT1 GTPBP2 CNN2 SKIC8 AP5S1 SLC30A7 USP22 DGCR2 CENPS TSPAN9 MYO3B IL2RB ACSM5 MYLK3 POGLUT1 SCTR GLA LCK CIB3 PPDPF PLCZ1 EPS15L1 GPR87 EIF4E HOXD3 ADARB1 NEMF PIGH RBM26 MMACHC PCMTD1 SLC35A5 FAM187A CXXC4 TRHR SMIM20 BCL2 PCYT1B TMEFF2 MAFG LZTR1

Column: 40104_2022_813_MOESM8_ESM.xlsx-Selective_sweeps_genes-Unnamed_31
Genes (75): ORC6 CDC25B TMEM37 ROCK1 POLH CREG2 TANGO6 ARHGEF7 P2RY14 FLT1 ATG3 ARF6 GFAP ITGAV RUBCNL SMCO4 OBI1 GLS2 KIF12 SLC34A1 SLC12A1 NELFE GIPC3 MFAP5 DPYSL5 ATAD1 CCDC89 NUDCD1 PHLPP1 METTL9 CCDC102A CZIB CCT5 IL17C PRDX1 ARHGAP45 FAM167B LXN METAP1 GPATCH3 PYCR1 CD44 FZD2 GPR174 EEF1B2 DFFA CPNE7 PDK3 ST18 FGD5 DNAJA4 NPC2 CCDC102B TEAD4 CAPZA3 HCFC2 AMIGO1 CFAP20DC RNPEP ACER1 RPL36AL RAB8A GPR139 TNFRSF13B EFR3B METTL5 SRMS KLF2 SEL1L3 TMPRSS6 B2M ADAMTS10 SLC26A6 ARG2 EXTL2

Column: 40104_2022_813_MOESM8_ESM.xlsx-Selective_sweeps_genes-Unnamed_32
Genes (71): ITM2A PICALM BTK SLC34A2 STAT1 TPM4 MPST NME1 HMG20B RB1CC1 SKIC2 ZCCHC2 CYBA VTN ZNF638 PLEKHA5 HOXD4 DNAJC27 POU4F1 ANP32B LRCH1 MINDY4 KIF18B PTPRK DNMT3A SLC1A2 FHIT DUT CDC14A PAPSS2 PCMTD2 XPO5 ENY2 TACR3 DPEP1 GLT8D2 NAV1 VPS35 POLR2E TMX3 NR0B2 SSB GPR171 F5 EIF2S3 GRK6 HIC1 RFX8 PEX14 ADH4 VPREB3 GPR61 DBI ACSBG1 AKR1A1 IGSF6 EIF3I DOK4 GPRC5B DEUP1 UQCRC1 HAS3 GREB1L MPRIP ATPSCKMT RSRC1 AP1M1 GPATCH8 ISYNA1 TULP3 LTBP2

Column: 40104_2022_813_MOESM8_ESM.xlsx-Selective_sweeps_genes-Unnamed_33
Genes (70): GNAI3 POLR2C SMG6 FJX1 KDELR2 ZNF414 TDG ADCY3 NPBWR1 CHTF8 PAN3 NASP AEBP2 SLC46A1 UFSP2 KLHL12 DPH6 PTPRS AREL1 MAGOH MVD ASXL2 ZC3H15 MFSD12 DSEL ANAPC4 TNFRSF11A MYT1 CHCHD10 IDH3A MAP4K4 SOS2 SPAG9 KLHL15 SHOX2 EBAG9 EDNRB CASZ1 COPG1 FAM32A FBN1 TIMM8A ESCO1 IQCK RPS17 PRR7 GPR88 AQP1 PLD6 MINPP1 SYT2 C1QL1 KLHL23 SLC19A2 GPX4 EED ADH6 POLR1C CHMP1A TST STAT4 IQCC NUDC ESD THEMIS SSBP4 PTPRG RHNO1 SHCBP1 CLRN1

Column: 40104_2022_813_MOESM8_ESM.xlsx-Selective_sweeps_genes-Unnamed_34
Genes (65): STEAP3 SECISBP2L COPS3 UTP4 ADH1C GPBP1L1 SLC13A2 CCDC181 MYO1F CIAPIN1 L2HGDH KIF3C VPS35L CIB2 ZNF804A NCF4 FLT3 PHOSPHO2 CDK10 LRP2BP LRP8 ITGA2B RELCH CIB3 MYO1B KDF1 UQCRFS1 ABHD3 LDLRAD3 PGPEP1 FOXM1 GHRHR SIAH2 CCDC28B SBNO2 PDE3A HOXD8 CENPO SEMA5A OPRK1 RTCA HTR2A DBN1 PPP1R12B SYBU FZR1 SGMS1 MMP11 DAGLB HIKESHI APOO ZCCHC4 YIPF3 TOB1 FCF1 TAF7 RABIF ZNF770 CDH19 SLAIN1 PTX3 GNAT2 RNF166 DCAKD NDUFS1

Column: 40104_2022_813_MOESM8_ESM.xlsx-Selective_sweeps_genes-Unnamed_35
Genes (65): TRMT10A STK11 INO80D PI4K2B YLPM1 RAC1 SLCO1C1 WFIKKN2 DBT CTU2 AMPD2 DMAC2L C1QL2 FOXN1 HOXD9 TUBA3E DOHH VSTM2B PVALB CEP15 AQR PDLIM7 ACSM3 DRP2 TENM4 TMEM69 PIGN NT5M TXLNA SUCLA2 KCNV1 CDX2 VEPH1 SNX25 SNTB2 COQ9 SMARCB1 ADCYAP1R1 LRRC73 TENT5B ADAMTS10 SAT1 CDH7 KDM4B RAB10 COMMD9 BLZF1 RAB8A HSP90B1 COPS2 LSM4 ITFG2 ATP6V1H GRN PTRHD1 A1CF NMT1 NABP1 CPEB1 NUP35 SCEL MIB1 PPIG TBC1D2B MTRR

Column: 40104_2022_813_MOESM8_ESM.xlsx-Selective_sweeps_genes-Unnamed_36
Genes (58): CYTH3 DUSP19 NCOA1 TMEM98 SLC9A1 GAREM2 FEZF2 PLCD3 ACOT9 CSMD3 POP4 DKK1 FKBP4 TPM4 PRR5L DAPK2 CAVIN2 SEPSECS NFIC UNC119 CCNL1 FASTKD3 ERI2 DLK2 JUND MED9 LUC7L3 PDF GSX1 RGS20 CDKL1 LRRC39 NUDT15 CENPI MARCO CDT1 CBARP DERL3 FASTKD1 NARS2 KDM5B DLST CFAP97 HOXD10 IFT27 AP3B2 KLHL27 GSTM2 ACTC1 NME7 SRR VPS9D1 KPNA6 DOK3 SELENOT MTTP SLCO1B3 GALK2

Column: 40104_2022_813_MOESM8_ESM.xlsx-Selective_sweeps_genes-Unnamed_37
Genes (56): RASD1 CFAP90 MAP4K5 PLPP2 TIPARP TMEFF2 NCKAP1 TSSK3 HADHA TMEM35A GAB2 LNX2 MED4 APRT SYP TRMT13 ARHGAP27 REXO5 RPS6KL1 IPO9 WDTC1 SLCO1A2 RAB3A PLEKHF1 ANKRD40 LGI2 ZNF318 NIP7 SLC2A11 TRAF6 POLDIP2 ZNF276 EIF2A ZAP70 HERC1 KLHL41 HOXD11 PIGS SLC25A4 FGF7 EN1 HEXIM1 MC2R GJD2 NT5DC3 TCEA1 IL1R2 ATP5F1D GSTM3 CACNG2 ATP1B1 NECAP1 RMI2 RNF152 PRDX4 GFOD2

Column: 40104_2022_813_MOESM8_ESM.xlsx-Selective_sweeps_genes-Unnamed_38
Genes (56): FANCA STXBP6 SLC39A10 SASS6 EPS8L3 FMNL1 LYPLA1 LZTR1 MTIF3 PGF CCDC149 VMA12 BBS5 TSLIG3A PEMT FOXJ2 IL1R1 BSDC1 ENKD1 TLE5 EIF3D GATA6 MC5R SNTN USP35 ATL1 MIDN SSR3 TMEM222 SERP1 TMED6 DAPP1 CDH20 ITM2B ALDOC FRZB TRMT2B NR2E3 CACNA1G STAB2 GALNS LINGO3 DTWD1 DCUN1D3 HOXD12 HADHB INSIG2 IAPP SOCS1 HELT PLEKHM1 MYPN RAG1 ADCY2 MPV17L2 FBXL22
